Paper: PMC6948271
Gene lists read by software from the paper's tables and supplementary files (Rummagene). Names were converted to human gene symbols, whatever the organism studied; row order is not kept.

Column: main.nxml--Code
Caption: The Framework for Engagement with Mathematics (FEM) (**Table 1**)  The Framework for engagement with mathematics (Attard, 2014)In an engaging mathematics classroom, positive pedagogical relationships exist where these elements occur:TAPKCICFPCKPedagogical repertoires include the following aspects:CTRTPCVTSCST
Genes (7): A4GALT, ERMAP, NDUFB6, POMT1, PC, UBN1, CFTR
